Paper: PMC5132022
Gene lists read by software from the paper's tables and supplementary files (Rummagene). Names were converted to human gene symbols, whatever the organism studied; row order is not kept.

Column: ART-68-2936-s001.docx-2-Supplementary_Table_3_Remaining_Lower_Significance_Differentially_Methylated_Promoters_in_LSGs_of_Sjögren_s_Syndrome_Patients
Caption: Supplementary Table 1. Self‐reported Medication by Case‐Control StatusSupplementary Table 2. Correlations between First and Second Principal Components of DNAm, Phenotype and Selected CovariatesSupplementary Table 3. Remaining (Lower Significance) Differentially Methylated Promoters in LSGs of Sjögren's Syndrome Patients  Click here for additional data file
Genes (25): ALPI, AP1M2, ARHGAP25, BLK, CD160, CD19, CD79B, ERG, GNB3, IGFLR1, IL12RB1, KALRN, LCP1, LCP2, MADCAM1, NCKAP1L, NR1H3, PIK3CG, SCIMP, SLAMF1, SPAG6, SPI1, TCF3, TTYH2, VNN2
